Paper: PMC6581792
Source: Rummagene, which extracts columns of genes from supplementary tables. Genes are given as human symbols even where the study used another organism, and not in the table's order.

Column: mmc2.xlsx-Human_orthologs-Human_ortholog_best_match
Caption: (p < 0.05), of which 145 are upregulated and 51 are downregulated (Figure 1B; **Table S1**)  Table S1. Microarray Gene Profiling of Single Reactivating versus Quiescent Drosophila NSC Pairs, Related to Figure 1For each gene identified in whole-genome microarray transcriptome analysis, the following are indicated: oligonucleotide microarray probe sequence, matched transcripts, FlyBase identifier (FBgn), official gene name (symbol), normalized expression fold change (log2FC reactivating/ quiescent NSCs) for each of the 3 NSC pairs analyzed and corresponding average normalized gene expression fold change, and p value (limma moderated t test). Genes are sorted by decreasing p values. Mouse and human orthologs of identified genes (single best matches; random ortholog listed if multiple equal scores) and corresponding orthology level score (DIOPT [Hu et al., 2011]; 0–15) are also shown in separate tabs
Genes (1864): MRPL48 COQ5 GXYLT1 TIMM29 RTN1 COX6C GLRX3 NUAK1 ACOX3 GNB1 PGLYRP2 IDH3G GLA FBXO33 HLF WIPI2 FIS1 SLC46A1 WARS1 UBE3B ESD EDA TMEM41B DRG1 ENPEP RPS4X DST VPS4A POC1A TDRKH RPL30 RAB32 UPB1 POGZ HM13 PEX3 SUMO2 RNMT SAP130 CNOT9 NF1 TTLL1 SAYSD1 CMTR1 YARS1 MPC1 ANKFN1 PIGG KCNJ10 MDH2 CBLL1 ARHGAP1 POLQ OGFOD1 NUCB2 PSMA7 KPLCE MDC1 NDUFB4 TTC17 VPS28 ABHD2 TMEM205 ARGLU1 TMED4 TPK1 CASP7 TRAF6 UFSP2 CTBP1 ILK HTR3A SLX9 VAPB OPN4 PANK4 MRPL40 TBC1D20 PSMA2 TFAM CCDC141 ACTR2 LTAP1 PNPLA7 EED NEUROG1 EXOSC2 WLS BMP5 CTIF ACO1 MANBA UBC ATP5IF1 NOVA1 CBX1 HOXA1 CAMSAP1 REEP2 BANF1 KCNMB4 CPA1 SEPSECS TIMCC CFL2 PLB1 PLEKHF2 MAP4K3 AAMP FIBCD1 CCT3 PTDSS1 GPN2 CLEC3A WASHC1 MTERF1 DSCAML1 RPS19 HSD17B12 TPT1 EHD1 MTSS1 AHCY CELF1 CDK12 KLC1 RBM15 ATAD5 SLC9B2 BIRC2 ATPAF1 NCS1 MFN2 DBNL ATP5F1C IL18R1 PFDN2 TSPAN5 KEL GTF3A RPL36 MTHFSD NDUFB9 EXOSC10 CCDC40 TXNDC15 INTS15 TMA7 WIF1 FNTA FUNDC1 PDHB RPRD1B VMA22 CWC25 SGCE H4C3 SAR1B PHETA1 TUBB6 GRHL1 ALDH3A2 LLPH CHP1 MRPL38 ACP3 PAFAH1B1 NFATC2IP PTPN9 PDE4B PPIL4 AP3B1 SSBP1 CSNK1A1 LIN7B VAV1 RPL23 NUP37 KTI12 ATP6V0A1 PLPBP UPRT PAFAH1B2 TIPIN PFAS RPLP1 NR1D2 PEX11B CRYAB NOC3L RAB1A TARDBP NACA SLC3A2 ERAL1 SRP19 RPSA ZBTB24 PGM2 STEEP1 MRPL23 ESPL1 RPL31 H3-3A HCCS JMJD6 GORAB WDR7 PGRMC1 BTBD10 EIF2B1 RNASEH1 HMGB2 RPS6 RBX1 PSMA5 LIN52 ZNHIT2 RAB11A ADARB1 HMG20A SLC5A7 EMC8 XRCC6 ST20-MTHFS NSF PLK1 LIN37 AIMP2 LETMD1 EIF2S3 TGFBI ARNT NRCAM GRTP1 PPIB PDCD4 COQ8B RPL39 RPL15 VCP MYH7 LHX1 QPCT GET1 ZBTB20 NAPG VCL TDRD6 SRSF2 EIF4E ADRM1 SGPL1 ERLEC1 WDR33 TMEM38A BAG3 KATNAL1 CD37 CDCA4 SECISBP2 PROC HECTD1 UPF3B RAPGEF4 TRAPPC4 PHRF1 EIF3H MAPKAPK3 POLR3F IPO5 CYB5A L2HGDH TLR1 PEX19 MRPL39 MPO TXNL4A CTSD PPP1R13B DBI MFAP1 DCTN3 HSD17B8 MCFD2 KLF15 MRPS16 KIN NDUFB5 RBM28 EOGT GFER HMGN1 PHB1 PTGES3 MSANTD3 RPL9 CKS1B RPL4 SETD3 C1S MRPL12 SEPHS1 ACY1 PPM1H STK36 CEL ANXA11 ARL6IP6 COPS3 PSMA1 SDHA ZNF558 TTC4 RPAP3 SINHCAF ARHGAP18 ADA2 GRIN2D RPL12 SBDS BCL11A API5 RSRC1 PSMG4 LRRC3 NUP98 HNRNPAB EIF3CL PSMD1 NUP93 PHOSPHO2 EIF4A1 PSMB2 SNRPA COL1A1 MRPS24 PRPF18 SELENOK RSRC2 ATP5PF ARPC5 HIBCH MYEF2 RSL24D1 DDX5 TIMM17B DNAJC8 CDCA3 GUSB ZCCHC4 UROS DNAJC3 ENAH PSMG1 KDELR2 PSMC4 ERMP1 COPA ALAD LDB3 TPM1 TAF4 DNAJC9 TRIB2 USP35 MATN2 USE1 ZMYM4 FZD1 PQBP1 RFC2 AEBP2 ABCF3 SLC25A10 AK2 DDX19B ZPR1 TENT5C TEX2 GTSF1 HIF1A SMAD6 CENPA UBTD1 SNRPE LMX1B TLK2 TBL3 ABI2 MRPL28 VPS26B CSNK2A1 TOR1AIP1 HEATR3 GNL3L CTSB SLC46A3 UGT2A3 EIF3B PCIF1 SERINC1 EI24 KAZN LEPROT PPT1 ZNF704 PYROXD1 TMEM198 GRPEL1 RRS1 ZDHHC16 ATP6V1G1 B3GNT3 KIAA2013 MAG COPS5 ROBO1 ARCN1 GNL2 PALS1 BTBD9 CDK2 NSMCE2 RCC1 GLRX2 SIN3A MTOR NUP50 KPNA6 HES2 NDUFS8 ALKBH7 ACIN1 ABHD4 KRTAP10-4 HSP90AA1 FRZB CNPPD1 NELFB ITPRID1 NKAIN2 ZNF501 ZNF133 ANAPC7 DHRS7B SLC5A12 CHEK1 PTPN11 DDX47 DOHH AFG3L2 HPGDS SMARCD1 SLC7A8 TMEM184B CRBN DDOST WRN OPA3 CNPY4 UBE2C COA5 TOMM22 DDC NFKB1 CAPN15 WDR89 NAA38 CPN2 NTN1 ZNHIT3 UBE2N DNAJA1 DDX6 STOML2 ZFYVE19 ELANE ISYNA1 CDV3 MPP7 BSG CAPRIN1 IQCJ-SCHIP1 ACTR10 PCDH15 ARPP21 DYNLT1 CTSL USP22 CALML4 GPI SLC25A19 TUBA3D SMN2 EIF2S1 TIGD5 NEK11 ARRB1 TSPAN33 CHIC2 RAP2A LRPPRC YPEL2 TTPA LAMP1 HRAS TFPI MRPL1 MRPL50 NOL8 BUD13 NOC2L UBE2G2 KCNN2 ATP5PO JAGN1 TEAD1 PSEN2 RPLP0 AK3 TMED5 RAP1GAP CSRNP1 ISLR2 MAN2B1 SLC17A3 LAPTM4A KCTD10 GLYAT MICU1 EIF3E ELMOD2 PDXK CORO7-PAM16 LYPD8 TTPAL GMPPA NDUFA13 EIF2D SEPTIN7 NOLC1 SLC30A7 DDRGK1 ATP6V1E1 SCP2 FBXO45 RPL41 MIER1 PFDN6 PAN3 RAD23B NOC4L GLUL CLPX C8orf33 RPS27 FEZF1 JPT1 DNAJC5 MIMS2 GALNT12 CHLSN DUSP7 DDO UBE2A STIP1 AIFM3 RPS23 ATP6V0E1 SNRPC SCOC EIF3G FECH RPL24 USPL1 TRNT1 PPRC1 PTBP1 MED27 SEC61B RSBN1 PAIP2 NLE1 NEDD8 TMEM181 NOP16 GSTT2 R3HCC1L TIMELESS ARHGDIA MIPEP ASZ1 ATF4 TOMM20 PLPP1 CHCHD2 TXNDC17 EIF5A2 PCYT2 GALNT7 CFDP1 PDCL3 SSU72 AIG1 MELTF SNW1 STX8 RAC1 COX6A1 CARHSP1 POLR2L RPL21 TECR AAAS MLX GPKOW PPIF MAGT1 DPH2 SENP8 TMEM120B KANK1 ANKRD13D CSRP3 SYAP1 ACR REG1A DUSP11 NUP153 DNAJB6 HNRNPH1 LIPF ACTB ZNF142 LACTB2 PSMA6 HNF4G NVL PBRM1 COTL1 NUP107 EIF3K MSH2 GRWD1 BAZ1A CTCF SMYD4 ZFAND2B GNG7 NFKBIA DPP9 NDUFB7 ATP1B1 PSMB5 FBXL12 RAB5B ADI1 MAN1A2 CPVL XPO1 PLXDC2 THBD DSCC1 SRRM1 MESD ZZZ3 COG1 SLCO1A2 TMEM216 COX7A1 PLAG1 LRRC4 MKLN1 FAU APMAP SLC29A1 KHDRBS3 ATP5F1B ASCL1 RCOR1 SLC17A1 RAP1A SPARC ZCCHC10 CIMAP1D NADK2 PPOX CRK MYO15A HIBADH RPS18 RCN2 CYTH1 XBP1 SPTLC2 CTNND2 MOCS3 RPS21 NDUFB10 NDUFC2 MCM10 NHERF2 GOLGA2 FHOD3 CC2D1A RDH13 PRIM2 CDC45 EIF3I RPAP1 FBXL14 FURIN SCPEP1 DLL1 ACP7 FTMT GRINA MRPL15 SMIM14 SNRNP40 DYNC1I2 SPSB4 HERC2 POP4 ENTPD5 NFS1 VPS26C DHX15 MRPS7 CNOT1 COX4I1 PIGQ ATP6V1A CIC MYH1 CCDC47 SARM1 MOB4 PLIN3 SULT1B1 NOAZFP FLNA MAPK1 SEC24B RACK1 SMAD3 IGSF9B LSM14A CPA3 GNB5 ANAPC2 PPIL2 PSMC3 SETD4 PHAX KCTD5 DAB2IP ATP5ME OTUB1 RAB11FIP4 TACC1 H2AZ2 CHRM1 BCKDHB CYP2U1 GOLGA4 PIGS GPR84 PBK L3MBTL3 DPY19L1 RPS27A ANGPTL3 SSB NUMBL SUPT6H PSMB4 ITPKA LUC7L3 SPAST ATMIN HACL1 RNF25 ABT1 PRPS1 TXNDC9 USP2 ZNF821 BRD8 TCF12 SLC25A32 SRCAP DOP1A NDFIP2 PSMD11 TSPO SNU13 STAU1 MRPL11 AKIRIN2 MECOM PAF1 DLD DAZAP1 CAPN9 TMEM147 HMCN1 EPRS1 PREP UCK2 RRP1 CLEC18A CTNNB1 GATA4 CYCS IGSF9 NDUFB2 NOP53 RNF10 FITM2 CWC15 RPL11 GALR2 CAAP1 AQR MOB3A BTC PCK2 CRNKL1 CTH B4GALT2 RAN DIDO1 MPPED1 NFRKB SREK1 USP39 RRP8 GGA1 HMBS PNPLA2 MCM4 RPF2 DDX56 ASNSD1 MFSD6 AUTS2 MRPL35 SF3B5 MPV17 ORC6 GTF2F1 MAX FKBP8 GK CLPTM1 CIMAP1A RSU1 RIDA ETNPPL TMEM201 DNAJC17 LYZL1 MCRS1 TBCB AHSA1 SIAH1 HACD3 CETN2 TAB3 TPD52L2 CCNB3 EDC4 NDUFA11 RPL34 BAG6 HSPD1 ATP6V1H PITHD1 UBA1 FAHD1 ARHGEF3 CEP152 DLAT HMCES ATP5F1A EPX NDUFS3 PDPR SLC50A1 EFCAB14 RABGGTB COQ2 ACTR1A CALM3 GOLGA7B CD63 PDSS2 TMEM165 DACH1 GGT1 TBX6 GPHRB RPP25L YAF2 STX7 SRP9 ERO1B MLLT6 METAP1 DDX54 TRIM3 ALDOA HBS1L TDRD1 SEC61G FKBP4 MCCC1 BACH1 PRPF3 PSMD14 MED22 ACBD5 NPM3 GTPBP6 LSM6 CDC5L WDR91 MTCH2 RPS12 VRK1 P4HB TG ARF1 ID4 SMPD4 HAUS3 IMMT POMP CYRIB LRRC57 TARS1 FKBP1B CKM TMEM222 TAF6 PTCD3 ZW10 MMEL1 POLR2C CAPZB BUD23 TIMM9 MNAT1 ASPH PTGES2 NUDT11 VAMP7 CDC73 ZFP62 PPCS GZF1 UBE2D3 GMPPB UQCRQ EIF2B2 ABCB8 TEC PSMD13 CSTF3 FRRS1 UBA52 HIVEP3 PPP3R1 SERPINB12 ESRP1 SLC24A5 TNFAIP8 LSM12 USP6NL PDIA6 NUBPL PSMB6 KMO WDR77 STAM TBL1X UBA3 MDH1 ZBTB45 EIF1AD MTRES1 TMEM53 TMEM131 HINT1 PDE1A PSMD7 WARS2 MRPS35 CAMTA1 PLG PISD CYC1 RER1 RPS10 CD82 AP1M1 OTOP1 MAP2K7 PPP1CA APC SELENOH RPS13 LDHA COPS2 CTNNBL1 GBF1 GANAB RBKS WDR26 INTS11 HIPK1 STK16 DHPS NLK IGF2R ROMO1 SULT1C4 ZBTB26 LRP1 PRPF38B BUB1 NOP10 SP3 WDR12 PMPCA NUCLEOLIN CELA2A DKC1 MRPL3 ABAT ACADM MAD2L1BP RNASET2 YWHAE COX5A MORF4L1 SLC25A17 LDB2 RRBP1 AGPAT3 FKBP14 DNAJB11 NHEJ1 MCM8 MBD5 ACER2 CPTP SERTAD4 CDIPT SEM1 UTP11 C2CD3 ABCG1 NDUFA6 BUB3 SLC25A34 RELA NUDT2 WWC1 ATP6V0B MRGBP MRPL57 CCT6A HSPA9 RPLP2 COMMD2 COX5B MFSD6L RPL38 TMEM231 SLC25A4 GAB1 NIPSNAP2 SLBP HMGCS1 KDM5A RPL13 SSR1 RHOA NAP1L1 EAF1 MAPT SLCO5A1 RBM42 SIRT6 JMJD4 LRPAP1 RPL14 MEAK7 FXN MTUS2 PC VAMP1 TSFM RPS20 STX1A PSMD4 RAB14 MBD6 FEZ2 LRP2 CYB561D1 ZNF37A LLGL1 SDR39U1 ATXN7L3 EDEM3 SYMPK H1-0 STOM JKAMP ACTL6A RHOBTB1 UBE2D4 PTPN21 TNNT2 FAM20B EMG1 PIGB PRDM15 EN1 PHB2 RPL19 SELL EXOC2 LTV1 PPP1R7 EXOSC9 MCPH1 SDHD SF1 SERPINI1 GPT EXOSC6 FTH1 GADD45GIP1 AKT1S1 BNIP3 SLC37A2 CIZ1 PXDN SMDT1 ITFG1 EOMES TMEM65 VBP1 MYO1B NEURL1 OAZ2 YPEL5 NOP58 WDR36 MRPL37 FBXO43 BZW1 CCNA2 MRPL44 HGS C12orf57 ATP2A1 TMEM161B PITX2 FAXC NOL6 ECI1 RPS28 HEATR1 DPF2 ATP5MK CLASP1 EIF3J OGT TUBA1A PRSS36 DCAKD STRN3 SLC35B1 GAPDH HDAC11 RPL7A EIF1AY LITAF SOX14 PRKN CCNJ ANAPC15 ATF7IP THOP1 CHAF1B EEF2 F10 AKAP11 PEX14 TBC1D10A SRD5A3 DNAJC11 ENDOG C1orf50 SGTB SRSF4 PYGM YEATS2 AP2M1 ARPP19 RPL18 CUL5 NDUFS2 ESRRG RPL27A MTAP RNF185 PEX16 GLB1L STX6 RABIF COQ6 SFPQ UBE2G1 RPS24 TMEM68 BRK1 FAM177A1 EIF1B SDHC TRAPPC3 STK24 INTS6L PPP2R1A TPP2 RAP1GDS1 POU2AF1 PELI1 NFYC CCDC97 TBP PNN CHEK2 EIF3D PRKAA2 GNAO1 MTRF1L ATP6AP2 RPL36A FMR1 LBX1 LYPLAL1 RPS14 PRKCSH SIRT2 ACTN2 TOR1A ACBD7 TOMM7 SRPRA CCNH ENDOU PRPSAP2 USP45 TADA3 ACAT2 PEBP1 DNAJA3 RPS8 ALPL PPA1 PCNA MAN2A1 RAC3 DGKE STYK1 ZDHHC6 HSP90B1 CORO1C CCNK RPAIN NARS1 B3GAT3 PLAGL2 LYZ GMNN SNIP1 LIAS CDHR1 ATP6AP1 EEF1B2 PRB1 PIP5K1A ALDH2 GPATCH2 BSCL2 QRSL1 SLC35A2 MAK16 PNPO PRDX1 NOP9 RPS9 TENT2 NUTF2 PLA2G3 PRDX6 SYNJ1 GFPT2 MAP7 JUN DBF4B ATP5MC2 ELOB YIF1B TJP1 HACD2 SPRR1A MYB NDUFAF5 NDEL1 COX6B1 TOM1L2 GABPB2 ERGIC3 PLSCR1 TIMM23 TMEM126A HSF1 PFN4 LCMT1 ARFGAP1 SF3A3 SREK1IP1 BACH2 PRKRIP1 RRM2 LUC7L CHID1 SPCS2 RPL3 BRMS1L SLC52A3 MSL3 IFRD1 CES2 BLMH DMAP1 B4GAT1 GUK1 LTA4H RTCB POLDIP3 EIF2S2 IGFALS CSNK2B ETF1 MRPL49 HDLBP RHEB RPL10A ECHS1 SLC25A3 GPATCH4 NKRF DCUN1D5 RIOK1 SNRPF SLC30A2 FZD5 XXYLT1 MRPL30 TM2D2 DCTN1 ZDHHC3 SUB1 RAD21 SDHB RFC5 MID1IP1 NELFCD NEDD1 MYNN TCP1 NXF1 GOSR1 RPS7 VGLL4 CACYBP ANKLE2 MCM6 ARL6IP1 TTLL4 EIF4EBP1 PRCC LDAH EPB41L5 RSL1D1 RAB11FIP2 WDR83 SNF8 SELENOT SLC28A2 CADM1 AZU1 RNF121 REXO4 SGSH MEMO1 PHF10 SLC6A18 XPC PDHA2 MVB12A UBR7 MCM7 PEPD METTL15 CCDC149 WNT1 U2AF2 FGGY GOT1 ELL2 CALM1 PPIE TBX20 DNAJB12 IDI1 RPL10L SHC1 IMP4 GLUD1 EEF1A2 PDE6D NDUFB1 SRP68 NCSTN MSRB3 CBFB FOXG1 D2HGDH ANXA13 FBXL16 SNX2 RPL18A PAQR3 RORA ACE SET IRX6 ECD FDXR MSANTD1 MBTPS2 TAF12 YWHAB MED29 CDC25A ARF6 INO80E PSMB3 GSTT1 ZAP70 MRPS27 TIMM50 TAF10 RPL6 IFI30 AP3S1 FOXN3 CADM2 NCBP1 DCTN2 MKNK1 CHRFAM7A REEP5 PSMA3 QTRT2 TXN UBE2S FAT4 RRAGB CWC27 AQP1 GART PRMT3 ATG7 STT3B SKP1 RAB5IF DDX10 DDX49 OXA1L CCNB1 TUBB4B MSRA TMEM9 SF3A2 TIMM8B DNAJC7 ENKD1 DUT AURKB UFC1 PA2G4 FAM43A TMEM256 SSR4 CALB2 RNASEK ISCA2 PCGF3 EPB41L1 ABCE1 MRPS12 NHP2 DNM1L PRMT1 SAV1 SLC5A8 SAFB MTPAP XAB2 PINX1 SLC27A1 TUFM BCL6 VIRMA UBE2QL1 SERHL2 EIF3M AP1B1 PXK KMT2D COX10 DHX35 RPS11 SZRD1 CRELD1 SLC7A6OS NACC1 PIGU NXT1 THOC7 TMEM167A TTC1 MCTS1 SF3B6 GLI4 HNRNPK WDFY2 CBX6 DAP DPP4 ASF1A CES1 AFG1L PIP4P1 RPL37 DCTN5 NKX2-1 RPS16 DUSP10 ALDH5A1 ZBTB16 CYP4F2 ZBTB12 TMEM214 SPAG7 SPOP BORA PSMD3 NDUFA12 NDUFA10 PLRG1 SEC13 ABCG4 GTF2E1 UBE2L3 SYNPO GCLM ARIH2 PSMB7 CDK5RAP3 ALG8 DLG1 SLC44A1 SLC39A13 PPP1R12B ISCU ATP23 CAPZA1 HDAC3 ADK RUSF1 KIRREL1 PRPF19 LSM2 TSC22D1 ARSI WAPL CASP10 C6orf136 TOMM5 RYK CTRB1 RHOT1 UFL1 DND1 CARS2 EEF1G UTP18 MYL1 CHRNA2 NOM1 UBAC1 PARVB TMEM209 MRE11 KANSL2 RBM26 ELAVL2 ZC3H3 PTPN1 PRSS16 SEC61A2 MAT2A MYG1 SDHAF2 CNBP UBE2R2 PDIA5 PAM MSANTD4 RPS15 SRSF3 DDX18 FAM76A CAMKK1 CYP4V2 TMEM33 RPL7 PHF7 ACAD9 TRIM2 LMNA EIF4B PPP4C TRAIP SMS SLC7A6 MAD1L1 PRMT6 CALR NDUFS7 HNRNPA2B1 TUBB2A JPT2 RPL13A ATP6V1B2 DUSP29 GGNBP2 LSAMP HSD17B11 ZNF706 ZFAND6 MTREX PDP1 PDAP1 ABCC4 STK11 TENT4A PPP2CA RBBP4 GRAMD1B SCYL3 PEX5 CHI3L2 DGAT1 WDR1 MGAT2 RANGAP1 IGBP1 OSBPL2 METAP2 PYGO2 NOP2 KLK1 ARHGEF16 XKR6 SH3BGR ZNF281 RPL35 ACTR5 MGST1 SF3A1 CCNC SLC36A1 CHST6 MAPK8IP1 PAN2 ZNF207 MICU3 RINT1 NDRG3 MFF TCF21 ARMH3 EXD1 SNAI1 HNRNPUL1 MRPL51 RPS2 AKR1A1 U2AF1L4 PICALM DNAJA4 RMP64 BNC2 CLTB DYTN TIA1 GTPBP4 KARS1 QKI SDC2 AVIL ATG13 ANLN TAT TXNDC5 TRIP4 EIF2B5 PUM3 MRPS14 UQCRB MAGOHB MED15 CYFIP2 SSR3 NSA2 RBM19 SNAI2 EIF4H FDPS EIF3L CCNG1 MICOS10 RFT1 PPP1R8 HIGD1A PDIA3 TMF1 NID1 CHCHD3 PPP1R2 PCNT GYS1 RPS5 DBR1 HSD17B10 DNAJB1 TOMM70 CCT2 RWDD4 SLC25A36 TAF1 NCBP2 SACM1L WDR47 GABARAP MPDU1 UCHL3 PSMB1 VDAC2 RBMS1 HPF1 SND1 HARS1 SCD RPS3A RBM22 ELOVL7 UBB MRPS18A RPS29 ACADS GPD1 RAB8A FAM32A IDH3A CNOT7 MRPS9 POLR2F MSANTD2 SAMD12 MAF1 UQCR11 RBM34 MAPK10 RPL5 RPS3 GRIP1 MRPL13 NFYB ATP1A1 FAF1 TRIAP1 SAE1 KPNA2 RAD51D PRPF38A SNRPD2 TBX2 PDK3 SCARB1 SLC11A2 MOSMO BCL7A ETHE1 YIPF1 KLHL3 PRKAR1A THAP2 FAM47C UBE2M SLC3A1 TMBIM6 PPP2R5E KXD1 RBAK ASNS DFFB YME1L1 ANPEP AQP4 VLDLR NCLN ALG11 MDN1 SF3B3 PITPNC1 SARS2 MYO1C RPL26 SMPD2 MTMR2 PSMF1 PRDX3 ATP13A1 MBD2 USP5 COX7C EXOC7 DNASE2 TXN2 TXNL1
